Paper: PMC7131892 (part 4 of 222)
Gene lists read by software from the paper's tables and supplementary files (Rummagene). Names were converted to human gene symbols, whatever the organism studied; row order is not kept.

Column: NIHMS1554664-supplement-Sup_DataSet_5.xlsx-GO_ADHD-Unnamed_68
Caption: top of the list by performing an incremental enrichment analysis (Methods, see Supplementary Data 4–**5**)  Supplementary Data 5 Gene ontologies of brain disorder risk genes based on cMAGMA
Genes (79): AEBP1, ALX1, AP2A2, AQP9, ARRB2, ATP6V1C2, AXIN1, BCL11B, BMPR2, C2CD3, CALM1, CALR, CD207, CD86, CDK1, CDK5, CDK5RAP1, CELF4, CINP, CPT2, CYB561A3, DCHS1, DDX46, EMILIN1, FASTK, FGG, FOXP1, GATA2, GNG12, GPR37L1, GRIA2, HDAC2, HES1, IAPP, ID2, IRS2, JUN, KLC3, KRT8, LAT, LIN7A, MDM2, MORF4L1, NDUFS5, NKX3-1, NSG2, NSMF, PIAS3, PLRG1, PPM1L, PRKAA1, PRPF8, PSMC6, RAB2A, RERGL, RNF166, RNF8, RPS6KB1, RUBCN, RUNX2, RUVBL1, S100A9, SCAI, SESN2, SETD3, SFN, SMARCC1, SOST, SOX2, SOX9, SPTY2D1, SSTR1, TBR1, UBE2W, UCP2, USP8, WFS1, ZFAND2B, ZFYVE28

Column: NIHMS1554664-supplement-Sup_DataSet_5.xlsx-GO_ADHD-Unnamed_69
Caption: top of the list by performing an incremental enrichment analysis (Methods, see Supplementary Data 4–**5**)  Supplementary Data 5 Gene ontologies of brain disorder risk genes based on cMAGMA
Genes (78): ABRA, ACVR2B, AGTR1, ATOX1, ATP1A3, ATP6V1B2, BOK, C2CD3, C5, CAMKMT, CCL2, CDC25B, CDH2, CDKN1B, COPS4, CTNNB1, CXCR4, DNAJC3, ECE1, EPHA10, FBXW7, FGA, FOXP2, FRAS1, GCM2, GNAL, GPI, HCST, HNRNPK, HPGD, INPP5B, IQSEC3, JUNB, KPNA1, LGMN, MACROH2A1, MCFD2, MCRS1, MRPL11, MYH14, NFKBIE, NPM1, PCDH7, PCNA, PDGFD, PENK, PHAX, PHB1, PIK3C2B, PLEKHM1, POFUT3, PPP1CC, PRELID1, PRPF8, PSMD4, RAB43, RAB5B, RUVBL2, SACK1D, SCAI, SETD2, SHC1, SKIL, SLC38A10, SNRPA1, SOS1, SPAG1, SPRED2, STAB2, STAT1, STK32C, TBX1, TCTN2, TEAD1, TIMM22, TSC2, UBE2Z, VPS39

Column: NIHMS1554664-supplement-Sup_DataSet_5.xlsx-GO_ADHD-Unnamed_70
Caption: top of the list by performing an incremental enrichment analysis (Methods, see Supplementary Data 4–**5**)  Supplementary Data 5 Gene ontologies of brain disorder risk genes based on cMAGMA
Genes (76): ACTG1, ADCYAP1, ARHGAP1, ATP23, ATP6V0D2, ATR, BCL6, BECN1, BMP5, CASP9, CAV3, CEBPZ, CHCHD7, CITED2, COL2A1, CTNNB1, CYP26C1, DAB1, DNAJC3, EIF2S1, EPAS1, EXT1, FBXW7, FGB, FOXF1, FOXP1, GLRA1, GLRX3, GNB3, HDAC2, HPCA, IST1, ITGB6, JUN, KIF3B, KRT19, LCK, LYN, MRPS31, MSL1, NHLRC1, ODAD1, PIAS4, PIK3CG, PPARGC1A, PRKCE, PSIP1, PSMB4, PSMC1, RAB6A, RAMP3, ROBO1, SATB1, SCN1A, SHCBP1, SLC13A3, SLC25A20, SMO, SNRPE, SOX11, SOX21, SP2, TERF1, TGFA, TLR2, TRIM22, TRPC6, TUBB4A, UBR1, UBXN6, ULK4, USP17L2, VAMP4, VDAC2, WDR20, YWHAG

Column: NIHMS1554664-supplement-Sup_DataSet_5.xlsx-GO_ADHD-Unnamed_71
Caption: top of the list by performing an incremental enrichment analysis (Methods, see Supplementary Data 4–**5**)  Supplementary Data 5 Gene ontologies of brain disorder risk genes based on cMAGMA
Genes (75): ADORA1, ADRB3, AHCYL1, AKT3, ANXA3, ARHGEF7, ARL13B, BOK, BPTF, CCNB1, CDK1, CHMP3, CLDN5, CLN8, COL3A1, CRYAB, CYC1, DAPK3, DNAH11, EFNA5, EPS8L2, ERBB4, EYA4, FBXO45, FEZF1, GDF3, GIPC1, HDAC1, HDAC3, HOXC4, ING2, IRF1, JUN, KAT2B, KDR, LAMTOR1, LOXL3, LUM, MAPK3, MAPRE1, MED27, MILR1, MTDH, OTP, PARP6, PHACTR4, PIGK, PRKAA1, PRKACB, PSME2, PTEN, PTN, RAB35, RAB3D, RELA, RIGI, RILP, RUVBL1, RUVBL2, SALL1, SF3A3, SGIP1, SLC1A7, SMAGP, STAR, SUPT3H, TBXT, TCF4, TRIAP1, TRIM24, TRPM8, TSPAN14, UBR1, WNT2B, ZPR1

Column: NIHMS1554664-supplement-Sup_DataSet_5.xlsx-GO_ADHD-Unnamed_72
Caption: top of the list by performing an incremental enrichment analysis (Methods, see Supplementary Data 4–**5**)  Supplementary Data 5 Gene ontologies of brain disorder risk genes based on cMAGMA
Genes (75): ADCY5, ARFGEF2, ATP6V0A2, AXIN1, BAG1, C1QBP, C1QTNF1, CAV1, CCND1, CDH2, CHMP4B, CLVS1, CNTNAP2, DDRGK1, EEF2K, EPHB4, EYA1, FBLN5, FEZ1, FNBP1L, FOXP1, GATM, HDAC2, HMGB1, HSPA8, IFT56, IGFBP5, INSM1, IQCB1, ITPR2, JUN, LDB1, MAS1, MIXL1, MPL, MTOR, NFIB, NRIP1, PAK1, PDCD6, PDILT, PIK3C2B, PKIG, PLA2G6, RAB20, RAB23, RAB3A, RAD9A, RGR, RINT1, RPS27, SACK1B, SFPQ, SIX2, SLC38A2, SLC6A20, SMDT1, SOBP, SOX14, SOX9, SP3, SRRM1, TBX20, TINAGL1, TRIB3, TRIM62, TRRAP, UBE2Q1, UBQLN4, UCN2, ULK4, VAMP8, WDR81, WWOX, ZNF830

Column: NIHMS1554664-supplement-Sup_DataSet_5.xlsx-GO_ADHD-Unnamed_73
Caption: top of the list by performing an incremental enrichment analysis (Methods, see Supplementary Data 4–**5**)  Supplementary Data 5 Gene ontologies of brain disorder risk genes based on cMAGMA
Genes (73): ACTR2, AFDN, AP2A1, ASB16, BARHL1, BPNT2, CALN1, CD34, CD55, CD81, CEP83, CLTC, CPD, DDIT3, DSCAM, ELOB, EPAS1, FBXW8, GHRHR, GLI1, GNA12, GNG5, GRIN1, GTPBP10, GYS1, H4C16, HAPLN3, HBS1L, HERC4, HNRNPA1, HSPB1, HTRA1, LAMTOR1, MAP4K2, MDM2, NDUFA13, NGF, NMD3, NPM1, NQO1, NR1D1, NR5A2, NSG2, PDE2A, PIP4K2A, PLCG1, PPP1CB, PRDX1, PRKD1, PRKN, PRPF4, PSMC2, PTK2, PTK7, RAB14, RBPJ, RELA, SACK1D, SCAF8, SETD3, SLC6A18, SMAD7, SPIB, STAT1, SVIP, THOP1, TMC2, UBE2R2, USP21, USP47, WWP2, ZBTB17, ZFP36L1

Column: NIHMS1554664-supplement-Sup_DataSet_5.xlsx-GO_ADHD-Unnamed_74
Caption: top of the list by performing an incremental enrichment analysis (Methods, see Supplementary Data 4–**5**)  Supplementary Data 5 Gene ontologies of brain disorder risk genes based on cMAGMA
Genes (72): AHR, ANKRD1, APBA1, BLOC1S2, C15orf62, CACNG8, CDK5R2, CDKN1B, CEP135, CLIC5, CLSTN1, CNOT6L, CTSK, CTSV, CYCS, DENND1A, DRD2, ERLIN1, ERRFI1, FGF9, FOXO1, GATA2, GCM2, GIMAP2, GRB2, GREM1, INSM1, KATNB1, LAMB3, LDB1, MAP2K1, MFGE8, MTFMT, MYO18A, PCDH15, PDGFRA, PIH1D1, PLAGL2, PLN, POU3F2, PPIL3, PPP1R3G, PROX1, PRR12, PTGES3, PYCR1, RARA, RNF125, SCOC, SH3TC2, SLAMF1, SLC24A5, SLC7A13, SMAD2, SMURF1, SNRPE, SNUPN, SRC, STK3, STX8, TCF12, TH, THBD, TNFAIP3, TOMM7, TOP1, TRIAP1, TRIM23, UBXN1, VAX2, VTN, ZYG11B

Column: NIHMS1554664-supplement-Sup_DataSet_5.xlsx-GO_ADHD-Unnamed_75
Caption: top of the list by performing an incremental enrichment analysis (Methods, see Supplementary Data 4–**5**)  Supplementary Data 5 Gene ontologies of brain disorder risk genes based on cMAGMA
Genes (71): AFTPH, AGAP2, AKAP6, ARC, ARHGAP21, ATF4, ATOH1, BCL2, BRCA2, BTBD10, CACNA2D4, CEND1, CENPW, CKAP5, CNOT2, COA4, COL6A1, CPE, CREB1, CREBL2, DHX36, EFNA5, EIF3J, F2, FOXO3, GABARAPL1, GATA2, GLYR1, GNAT1, GPHA2, GPI, GPR161, HDAC1, HOXD8, HSD11B1, IGF2R, INS, ISY1, KATNAL1, KDM6B, KLHDC8A, LRFN1, MALT1, MAML3, MIEN1, MINDY1, PCDHB1, PEG10, PEX26, PLCB1, PRKD2, PTK2, RAB29, RBPJ, RIGI, RUVBL2, SERPINA1, SIPA1L1, SIX1, SLC25A32, SLC9A9, SPARC, STK32A, STMN3, TAF6L, TFDP1, TOMM20L, TRADD, UBE2S, UCHL1, URGCP

Column: NIHMS1554664-supplement-Sup_DataSet_5.xlsx-GO_ADHD-Unnamed_76
Caption: top of the list by performing an incremental enrichment analysis (Methods, see Supplementary Data 4–**5**)  Supplementary Data 5 Gene ontologies of brain disorder risk genes based on cMAGMA
Genes (68): ABRA, ASH1L, ATP6V1C1, BASP1, BCL11B, BTBD3, CACNA2D1, CASC3, CBX4, CD46, CLTA, COL6A2, CTR9, DENND4B, DRD3, EIF3E, F5, FXYD7, GAPDH, GNAI2, HGS, HJV, HTR2B, KCNA5, KPNB1, LRRK2, MAP3K2, MAPK3, MEGF8, MINDY3, MYB, NDNF, NF2, NMT2, NTRK1, PDGFRB, PML, POU3F2, PROX1, PSMD6, PTBP3, PTPN2, PTPN6, PTPRF, PTPRM, RAD9A, RGMA, RHEB, RNF112, RNF168, RPP38, RPS27A, RPS6KB1, SACK1E, SCAMP5, SETD2, SF3A3, SHMT2, SLC25A29, SLC35F6, SLC39A5, SLC6A5, SND1, SSNA1, SUPT4H1, TRAF6, UBE2I, WFS1

Column: NIHMS1554664-supplement-Sup_DataSet_5.xlsx-GO_ADHD-Unnamed_77
Caption: top of the list by performing an incremental enrichment analysis (Methods, see Supplementary Data 4–**5**)  Supplementary Data 5 Gene ontologies of brain disorder risk genes based on cMAGMA
Genes (67): AKTIP, ANXA2, ATF4, AXIN1, BAG2, BARHL2, CAMK4, CCP110, CEP97, CHMP4A, CPZ, CREB1, DAB1, DCLK2, DIABLO, DNAJC27, DNM1, DSG4, EEF1D, EPHB1, EPHB2, ERBB4, ETV2, FBN3, FBXO5, FIS1, FOXO3, FZD9, GSK3A, H2AX, HDAC2, HIC1, IMMT, IMPACT, ING2, INPP5B, ITSN1, LARP1, LRRC4, MAPT, MBD1, MYH1, OPA1, PAX9, PHF2, PHLDA2, PLD6, PMEL, PROX1, PTPN2, RAB5A, RASGEF1A, RIT2, RSRC1, SERPINE2, SFPQ, SFTPA1, SLC43A2, SLC46A2, SLC6A4, SSTR1, SYS1, TP53, TRIM37, USP12, VCP, WNT5A

Column: NIHMS1554664-supplement-Sup_DataSet_5.xlsx-GO_ADHD-Unnamed_78
Caption: top of the list by performing an incremental enrichment analysis (Methods, see Supplementary Data 4–**5**)  Supplementary Data 5 Gene ontologies of brain disorder risk genes based on cMAGMA
Genes (66): ABAT, ADGRF1, AP4M1, ARG1, ARHGEF28, ASCL2, ATAD5, BIRC2, CADM2, CAMK2D, CEBPA, CENPF, CEP63, CHUK, COL5A2, CPT1B, DAB2, DAB2IP, DDX5, ERCC2, FBXO45, GABPA, GATAD2B, GTPBP4, HES1, HOXD10, HPN, HSPG2, KLHL26, KMT2B, LAMTOR4, LDLRAD4, LRP1, LRRK2, MAP1LC3B, MCM3, MGAT4D, MYH3, NEUROG1, NKX2-3, NMUR2, NRIP1, NUMB, PDCD10, PDLIM4, PMAIP1, PPM1D, PRELID2, PSMC3, PTN, PTPN11, RACK1, RELN, RND3, RRAGA, RTL10, SARS2, SATB2, SLC3A2, SNAPIN, SRSF10, STUB1, TTN, VAMP8, YWHAE, ZUP1

Column: NIHMS1554664-supplement-Sup_DataSet_5.xlsx-GO_ADHD-Unnamed_79
Caption: top of the list by performing an incremental enrichment analysis (Methods, see Supplementary Data 4–**5**)  Supplementary Data 5 Gene ontologies of brain disorder risk genes based on cMAGMA
Genes (63): AMIGO1, ARHGEF33, ARPC4, ATG12, ATOH8, ATP6V1C1, ATXN2, AURKC, BCAS3, CARM1, CAV2, CCL2, CCN2, CCR2, DNLZ, ERBB4, FAT4, FES, GDF3, GMNN, GNAQ, GPX1, GRINA, HIP1, HOXD13, HSBP1, IFT20, INO80C, KIF24, KPNA2, LMBR1, MAP1B, MEFV, MPV17, MTPAP, MVB12B, NAA40, NF1, NPM1, ONECUT2, OTULIN, PIK3C2G, PINK1, POLR2D, PRKCA, PROS1, RAP1A, RNF181, RPS16, SDHAF3, SEC11C, SLC38A11, SLC38A2, SLC41A1, SOCS3, SOSTDC1, STAG1, TINAGL1, TM6SF2, TRIM32, USP4, WDPCP, WFS1

Column: NIHMS1554664-supplement-Sup_DataSet_5.xlsx-GO_ADHD-Unnamed_80
Caption: top of the list by performing an incremental enrichment analysis (Methods, see Supplementary Data 4–**5**)  Supplementary Data 5 Gene ontologies of brain disorder risk genes based on cMAGMA
Genes (61): ADCY8, ADCYAP1, AKT2, ANXA6, ARHGDIG, ARPC1A, ATP13A2, CAV1, CD81, CNOT6, DMTN, DPT, DTL, EAF2, EGFR, FBXW7, FLT3, FSD1, GAD1, GATA2, GOLGA4, HGS, HMGN3, HOXB3, HSF1, IGF1R, IGF2R, JAZF1, KIT, MOS, MYOD1, NF1, NFKB1, NKX2-1, OTX1, PAM16, PCDH9, PPP1R1B, PRKG1, PRKN, PRKRA, PYCARD, RHOU, RPS28, RSPH4A, RTN4, SEPTIN4, SETD2, SLC23A1, SLC33A1, TADA3, TCF21, TMEM129, TMEM216, TRPC4, UCHL1, VMA12, VPS4B, WNT2, WT1, ZNF335

Column: NIHMS1554664-supplement-Sup_DataSet_5.xlsx-GO_ADHD-Unnamed_81
Caption: top of the list by performing an incremental enrichment analysis (Methods, see Supplementary Data 4–**5**)  Supplementary Data 5 Gene ontologies of brain disorder risk genes based on cMAGMA
Genes (60): ADCK5, AIP, AP1M2, ARHGAP18, ARL6IP1, ATP5MF, ATP6V0D2, ATP6V1B1, BRK1, CCT4, CHD1, DNAJB1, DYRK3, EFNA4, FOXA1, FOXO3, FZR1, GJC2, GNA14, GPSM1, HOXA1, HOXB1, IDE, INHBA, INS, ISY1, LCK, LONRF2, MAK, NDN, NR2F2, OPA1, PDE6G, PIK3R5, PKD1L1, POU3F3, PPARGC1A, PRKAG1, PSMD1, PTCH1, PTK2, PTPRG, RHEB, RNF40, ROBO2, RPL18A, RRAGC, RTN4RL1, SLC29A3, SP1, STC1, TBR1, TFDP2, TGFB3, TP53, TPT1, TUBB4B, TUBD1, TUFT1, USP43

Column: NIHMS1554664-supplement-Sup_DataSet_5.xlsx-GO_ADHD-Unnamed_82
Caption: top of the list by performing an incremental enrichment analysis (Methods, see Supplementary Data 4–**5**)  Supplementary Data 5 Gene ontologies of brain disorder risk genes based on cMAGMA
Genes (60): AAK1, ADGRG1, ADORA1, ARAP1, ATP5PO, BABAM1, CAMK2G, CHRM3, CILK1, COL8A1, CTSH, DGKZ, DISP3, EFNA4-EFNA3, EIF6, ELF1, EMB, ERBB2, FBF1, FBXW10, FOXJ1, GARS1, GBP3, GNAQ, HOXA3, HSD3B1, HSPA8, HYAL1, METAP2, NCOR2, ONECUT1, OTUD6B, P2RX3, PCDHB13, PDE6B, PELI3, PGAP1, PKN1, PMAIP1, PRKAG2, PRKD1, PRRX1, PSMD2, PTTG1IP, RASD1, RDH10, SATB2, SH3BP4, SMYD2, SOX1, SPATA2, TENM2, TICAM2, TMEM14B, TMPRSS6, TRAPPC2B, TRIM25, UBQLN4, UBR1, ZFP36L1

Column: NIHMS1554664-supplement-Sup_DataSet_5.xlsx-GO_ADHD-Unnamed_83
Caption: top of the list by performing an incremental enrichment analysis (Methods, see Supplementary Data 4–**5**)  Supplementary Data 5 Gene ontologies of brain disorder risk genes based on cMAGMA
Genes (56): ADGRG1, AJAP1, AKT1, AMBRA1, ATP13A3, CDHR4, CDS1, CHMP4A, CNOT9, DCLK1, DLL1, DNM1, DNMT3A, DOCK1, DRG2, DYNC1H1, EIF4G1, FBLIM1, FYCO1, GAS6, GBP1, HDAC2, HOXA5, HSD3B2, HSPB1, HTR5A, HTRA3, LDLR, LIG1, LRRC8E, LSM14A, LYN, MALT1, MUC4, MVB12B, MYCL, NAA25, NCKAP1L, NLRP3, NME5, PAAF1, PDIK1L, PLCD1, PRKN, PTGES3, RALB, RIPK2, SIX3, SSBP4, SUMO1, TBX4, TRIM6, TWIST1, USP25, WNT7A, XPOT

Column: NIHMS1554664-supplement-Sup_DataSet_5.xlsx-GO_ADHD-Unnamed_84
Caption: top of the list by performing an incremental enrichment analysis (Methods, see Supplementary Data 4–**5**)  Supplementary Data 5 Gene ontologies of brain disorder risk genes based on cMAGMA
Genes (56): ACVR1, APOE, ARL2, BBS4, BMP4, CACNA1D, CASP3, CCR4, CD80, CDK6, CHMP1B, CYP27B1, EIF2A, EIF3B, ENY2, EPHA4, EPHB2, GABRB1, GATA5, GNAT2, GRIA1, GRIN2B, HAPLN1, HOXA6, KCNQ4, KIF20A, LDB1, LRRC8D, MIMS2, NCS1, NIM1K, PCDH18, PDIA2, PI4KB, PLK2, POU4F2, PPP1CC, RAB29, RAB5C, RFX4, RHO, SDK1, SERPINB2, SFI1, SGF29, SH3RF3, SLC67A1, SMG5, SOSTDC1, TNFRSF10A, TRIM24, TRIM71, TYSND1, WNT7B, YY1AP1, ZGPAT

Column: NIHMS1554664-supplement-Sup_DataSet_5.xlsx-GO_ADHD-Unnamed_85
Caption: top of the list by performing an incremental enrichment analysis (Methods, see Supplementary Data 4–**5**)  Supplementary Data 5 Gene ontologies of brain disorder risk genes based on cMAGMA
Genes (52): ADM, AIMP2, ANKRD1, BAG2, BHLHE41, BMP4, CDK5, CDKN1B, CHST11, CNTN2, COBL, COX19, DCTN1, DMRTA2, DSPP, ECE1, GJB5, HASPIN, HECTD4, HRH4, ITGA1, KDM3B, KPNA4, LRIG2, LRP4, LTBR, MEIS2, NDUFA13, NKX6-1, NPHP3, OTOP1, PAK1, PARK7, PIP5K1A, POLE4, PTN, PTPRT, RAB11FIP1, RAB32, RIPPLY2, RND2, SGTA, SH3GL2, SKOR2, SLC19A1, SNX9, SOX9, SREK1, WASF2, WDR43, ZFAND2A, ZNF639

Column: NIHMS1554664-supplement-Sup_DataSet_5.xlsx-GO_ADHD-Unnamed_86
Caption: top of the list by performing an incremental enrichment analysis (Methods, see Supplementary Data 4–**5**)  Supplementary Data 5 Gene ontologies of brain disorder risk genes based on cMAGMA
Genes (53): BBC3, CDCA7L, CHCHD10, CNOT12, CRIPTO, CXCR4, CXXC1, DAGLA, DVL1, EGR1, EPHA5, FAT4, FEZ1, GLI3, HIP1R, HTR6, ID1, ID2, IFT57, INPP5F, JOSD2, KCNH1, LDLRAP1, LRRK2, LYN, MEPE, METAP1, MRPL32, MYCN, NFE2, P3H1, PDGFRA, PERP, PLPPR4, POM121, PRKCD, PRKG1, RAB14, RAB34, RAD23A, RNF213, SESN3, SKOR2, SLC16A11, SOX9, TCTN1, TPI1, TSC1, TSSK6, VDR, WASL, WFIKKN2, ZNF568

Column: NIHMS1554664-supplement-Sup_DataSet_5.xlsx-GO_ADHD-Unnamed_87
Caption: top of the list by performing an incremental enrichment analysis (Methods, see Supplementary Data 4–**5**)  Supplementary Data 5 Gene ontologies of brain disorder risk genes based on cMAGMA
Genes (51): ABI3BP, ARHGAP32, ATM, BATF3, C7, CDC42EP2, CEBPA, CEP43, CNOT2, COLEC12, DCANP1, DNAH1, EGFR, EHD1, EIF3A, EIF4H, EN2, ETS1, FGF8, FOXO1, HAX1, HCN1, HOXA10, HTR2B, IPO4, ITGA2, LHX2, LYN, MED1, MLST8, NOC2L, NOP53, NRG3, ORC2, PELI3, PLXNB2, PRKAG1, PROX1, PSMD13, PTGIR, RHOQ, RNF8, SLC6A19, TATDN2, TBC1D5, THRA, TSHZ3, TSPAN1, USP24, VWC2L, WWP1

Column: NIHMS1554664-supplement-Sup_DataSet_5.xlsx-GO_ADHD-Unnamed_88
Caption: top of the list by performing an incremental enrichment analysis (Methods, see Supplementary Data 4–**5**)  Supplementary Data 5 Gene ontologies of brain disorder risk genes based on cMAGMA
Genes (48): ACAN, ACTR3, AP3B1, ATL2, ATP6V0D1, BAG2, C9, CARD8, CDK5, CHEK1, CIB2, CSNK1E, CTCFL, DCHS2, DVL1, DYRK1A, EDN2, EIF3A, EPHA7, GATA4, GLRX3, GPM6A, GPN3, IMPACT, LIMK2, MSL2, MYSM1, NR4A3, NYAP2, ORC4, PAFAH1B2, POMK, PTH1R, PTPN1, RNF2, RWDD1, SLC38A9, SMC3, SOX11, STAU1, STOX1, STX12, STYX, SUPT3H, TACC1, TIFAB, TMC1, TNFSF14

Column: NIHMS1554664-supplement-Sup_DataSet_5.xlsx-GO_ADHD-Unnamed_89
Caption: top of the list by performing an incremental enrichment analysis (Methods, see Supplementary Data 4–**5**)  Supplementary Data 5 Gene ontologies of brain disorder risk genes based on cMAGMA
Genes (47): ADRB2, ADTRP, AP2M1, ARID3A, C1QBP, CAMK1D, CAPN13, CDC25C, CPEB3, DMRT1, DNAH6, DOCK10, DRGX, FGF8, GNA13, HAUS3, HCRTR2, HPN, IFT46, IPO9, JUN, KAT2B, KCTD13, KLF10, KLF2, MATN1, NFIB, NOLC1, NSMF, NUP153, PACRG, PCDHB11, PDGFC, PLA2R1, PSMD12, PTGER1, PTPRO, RERGL, RREB1, SFTPD, SGMS1, SHTN1, SLC25A22, TGFB3, THRA, TRIM24, UBE2S

Column: NIHMS1554664-supplement-Sup_DataSet_5.xlsx-GO_ADHD-Unnamed_90
Caption: top of the list by performing an incremental enrichment analysis (Methods, see Supplementary Data 4–**5**)  Supplementary Data 5 Gene ontologies of brain disorder risk genes based on cMAGMA
Genes (47): ADCY9, APOA1, ARL1, CAV3, CKS2, CNOT8, COL6A3, CUL9, DCC, DEK, DKK1, DRD2, ESRRB, FEZ2, FOXF2, GNGT2, GRID2, GSK3A, HAUS5, HDAC5, KCNJ10, KLF2, LARP1, LARP4B, LEO1, LIF, NUMB, PCDHGA1, PIK3R1, PPARD, RAB5B, RAC1, RACK1, RHOU, RNF152, RUNX2, SEPTIN4, SMURF1, SPCS1, SPG7, TBK1, TRAK2, TRPC6, VWA2, WNT4, ZC3H12A, ZC3H18

Column: NIHMS1554664-supplement-Sup_DataSet_5.xlsx-GO_ADHD-Unnamed_91
Caption: top of the list by performing an incremental enrichment analysis (Methods, see Supplementary Data 4–**5**)  Supplementary Data 5 Gene ontologies of brain disorder risk genes based on cMAGMA
Genes (46): ADORA1, ARIH2, ATP6V0E2, BATF, CAV1, CLDN5, CREB1, CTNNB1, DBNL, DUSP3, EFNB2, EGFR, FAM111A, FEZ1, FOXP2, GADD45A, HOMER1, HSPA9, IGFBP7, KIF21B, LOXHD1, NCKIPSD, NCOA5, NDUFS3, NEURL1, NOSTRIN, OPRM1, PCDHA9, PCSK4, POU2F3, PRKD1, PSMB10, RAB35, RASL11A, RDH10, RELN, RMDN3, RRAGA, SENP2, SLC25A20, SMO, SORT1, SOX21, U2AF1, UNC119, WNT3

Column: NIHMS1554664-supplement-Sup_DataSet_5.xlsx-GO_ADHD-Unnamed_92
Caption: top of the list by performing an incremental enrichment analysis (Methods, see Supplementary Data 4–**5**)  Supplementary Data 5 Gene ontologies of brain disorder risk genes based on cMAGMA
Genes (46): ABHD17C, ALDH1A2, BAP1, BEST1, CBL, CCR1, CHTOP, FBLN2, FEZF2, FIS1, GJB6, GSN, HOXB6, IL1R2, IRF1, KIRREL3, LMBRD1, MBD6, MRTFA, NOD1, NOS3, NR2E1, PAXIP1, PCDHA8, PLCE1, POM121L12, PRKG1, PSMB11, RIPK3, RNGTT, RPA2, RPL19, RUNX2, SIX3, SLC17A8, SMAD5, SNX32, SSX2IP, STX6, TBC1D20, TMPRSS6, TUBA1B, UBE2B, UBE2N, WNT9B, ZBTB16

Column: NIHMS1554664-supplement-Sup_DataSet_5.xlsx-GO_ADHD-Unnamed_93
Caption: top of the list by performing an incremental enrichment analysis (Methods, see Supplementary Data 4–**5**)  Supplementary Data 5 Gene ontologies of brain disorder risk genes based on cMAGMA
Genes (44): AFDN, AHCYL1, ANAPC15, APOBEC3A, ASAP1, ATG13, B9D1, CARF, CASC3, CDK12, CDKN1B, COL1A2, DENND5B, DHCR24, DYRK1A, EIF6, FOXA1, GABBR2, GIP, GPX1, GRM2, HMGCS1, HPCA, ITGAV, JAKMIP1, KIF14, KIF17, LMNA, LRIG2, MAGI2, OTUD4, PCDHA7, PCOLCE, PLCH2, PRKAR2A, RAB23, RAB38, RAB8B, RNF182, SBK1, SCYL2, SLC36A4, SOX9, TCP1

Column: NIHMS1554664-supplement-Sup_DataSet_5.xlsx-GO_ADHD-Unnamed_94
Caption: top of the list by performing an incremental enrichment analysis (Methods, see Supplementary Data 4–**5**)  Supplementary Data 5 Gene ontologies of brain disorder risk genes based on cMAGMA
Genes (44): ADAM10, ADGRG1, APOBEC3F, B2M, BABAM2, CASP3, CEP164, CLU, DBNL, FEZF2, FOXJ1, GTF2F1, HBS1L, HBZ, IFT46, KAT2A, MED1, MIF, NPTN, NPY1R, PAFAH1B2, PCDHA5, PDE4D, PELI1, PIP4K2A, PLAGL1, PLGRKT, PTPN6, RAB22A, RAP1GDS1, RNF135, RPS6KB1, RTN4, SBSPON, SIN3A, SLC25A18, TCAP, TCF12, TMEM59, TWIST1, U2AF1L4, ULK1, VWC2, WNT4

Column: NIHMS1554664-supplement-Sup_DataSet_5.xlsx-GO_ADHD-Unnamed_95
Caption: top of the list by performing an incremental enrichment analysis (Methods, see Supplementary Data 4–**5**)  Supplementary Data 5 Gene ontologies of brain disorder risk genes based on cMAGMA
Genes (43): ACTR2, ATP5IF1, C1QBP, CD2BP2, CDC25C, CDHR3, CHRNA9, CTSB, DVL1, ECE1, FBN1, FBXL2, FBXO5, FZD1, GAD2, GBA1, HES5, HTR4, INHBB, INS, IRGC, IRS2, KIF14, LAMA5, MAGOH, MDK, MED1, MYOCD, NKX2-2, NR3C1, NRGN, PCDHA4, PKD2, PLCZ1, RAB8A, RNF41, RPL5, SDC4, SUMO1, THG1L, TLK1, VTN, WNT10B

Column: NIHMS1554664-supplement-Sup_DataSet_5.xlsx-GO_ADHD-Unnamed_96
Caption: top of the list by performing an incremental enrichment analysis (Methods, see Supplementary Data 4–**5**)  Supplementary Data 5 Gene ontologies of brain disorder risk genes based on cMAGMA
Genes (42): ADCY1, ANGPT1, AUTS2, CABP4, CACYBP, CCND2, CENPB, CHI3L1, CHRNA1, CNOT11, CR2, DAPL1, EIF2AK4, ERN1, FGF6, KRAS, LRP8, MAPK14, MFAP4, NKX3-2, NR1D1, OTUD1, P2RX1, PCDHA2, PTGES3L-AARSD1, RILP, RYR2, SLC2A8, SLC36A2, SLC39A5, SMC6, STK39, TBCC, TRIM23, TRIM24, UBA7, UBE3A, WDR35, WNT1, YWHAG, ZNF415, ZNF750

Column: NIHMS1554664-supplement-Sup_DataSet_5.xlsx-GO_ADHD-Unnamed_97
Caption: top of the list by performing an incremental enrichment analysis (Methods, see Supplementary Data 4–**5**)  Supplementary Data 5 Gene ontologies of brain disorder risk genes based on cMAGMA
Genes (42): ABCA1, AMPD3, ARL6, BMP4, BTG2, CD46, CDCA3, COL3A1, DMTN, DNAH7, FBXL6, FBXW7, FOXP1, FSTL1, GHR, GIPC1, GRK5, HTR5A, ILF3, KIAA0319, MRPL27, NKX2-2, NOSTRIN, PCDHA1, PIK3AP1, PLRG1, PPP6C, RAB17, RAB31, RELA, RNF41, RRH, SCAMP3, SENP8, SFTPD, SIX1, SLC6A9, SMAD4, SMURF1, TMBIM6, UGDH, USP8

Column: NIHMS1554664-supplement-Sup_DataSet_5.xlsx-GO_ADHD-Unnamed_98
Caption: top of the list by performing an incremental enrichment analysis (Methods, see Supplementary Data 4–**5**)  Supplementary Data 5 Gene ontologies of brain disorder risk genes based on cMAGMA
Genes (41): ADCY5, APH1A, APOE, APP, BARHL2, BCL11B, BLZF1, BMPR2, CCDC66, COL4A3, CWC22, DPH1, DYNC2I2, ESRRB, EXOC7, GNAT1, IFIH1, IL2RA, KIT, KRAS, LPAR6, MALT1, NEDD9, NKX6-1, NUAK2, PCDHA13, PEX6, ROR2, RRAS, SCARB2, SH3D19, SIX1, SKI, SLC12A7, SLC6A17, SOX9, TAF10, TRAIP, TSHR, ZBTB16, ZNF385A

Column: NIHMS1554664-supplement-Sup_DataSet_5.xlsx-GO_ADHD-Unnamed_99
Caption: top of the list by performing an incremental enrichment analysis (Methods, see Supplementary Data 4–**5**)  Supplementary Data 5 Gene ontologies of brain disorder risk genes based on cMAGMA
Genes (42): AKT1, ALB, ATF4, CDKN1A, CHCHD1, CHMP2A, CTSC, EGF, ETS1, F3, FBXO5, GLI1, GNAI2, GPR176, HOXD10, HTR6, IFT43, INHBA, KCNK4, METTL21C, MUC17, NCF1, NR3C1, NUAK2, PAX8, PCDHAC2, PDIA3, PEG10, PRDX6, PRKCD, RFX5, RHOJ, RPL26, RPL34, SLC25A29, SMARCC1, STAT1, TBK1, TSSK2, UBB, UBOX5, WNT2B

Column: NIHMS1554664-supplement-Sup_DataSet_5.xlsx-GO_ADHD-Unnamed_100
Caption: top of the list by performing an incremental enrichment analysis (Methods, see Supplementary Data 4–**5**)  Supplementary Data 5 Gene ontologies of brain disorder risk genes based on cMAGMA
Genes (41): ANXA1, ATP6V0E2, CAV3, CHRM1, CHUK, CREB3L4, ECD, FOXP2, GART, HOXD13, IFNG, IGFBP5, INSIG2, ITGA2, KIF18A, KLHDC8B, MACROH2A1, MOCS2, MSX1, MUC3A, MYCN, NANOG, NRBP2, OTUB1, P2RY2, PCDHAC1, PKP4, PTPN13, RHOT1, RNF8, RPA2, RTKN, SEPSECS, SLC24A4, SOX4, STK39, TMEM217, TNP1, TRIM28, VPS33A, ZC3H12A

Column: NIHMS1554664-supplement-Sup_DataSet_5.xlsx-GO_ADHD-Unnamed_101
Caption: top of the list by performing an incremental enrichment analysis (Methods, see Supplementary Data 4–**5**)  Supplementary Data 5 Gene ontologies of brain disorder risk genes based on cMAGMA
Genes (41): ABRAXAS1, ADCYAP1, ATF6, ATP6V0A2, BMP2, CCNG1, CDKN2C, COL12A1, COL24A1, CPT1B, CSMD3, CSNK1E, DDX25, DENND5A, DNAI1, DNAJC27, EMX1, ESRRA, FEZF1, FOXC2, GABRB2, HTR1E, IGF2BP1, KAT2B, KLHL32, MYOD1, PARP1, PCDHA11, PLXNB1, RAB43, RAP1A, RAP1B, RPL23, SAMTOR, SHFL, SLU7, SPCS2, SPRY2, STON2, USP39, USP5

Column: NIHMS1554664-supplement-Sup_DataSet_5.xlsx-GO_ADHD-Unnamed_102
Caption: top of the list by performing an incremental enrichment analysis (Methods, see Supplementary Data 4–**5**)  Supplementary Data 5 Gene ontologies of brain disorder risk genes based on cMAGMA
Genes (40): BMP2, BMP5, CACNA1A, CARS1, CDK2, CDK5, CHMP1A, COL8A2, CPN1, CSRNP1, FURIN, GATA5, GLRA1, GNG13, GRM5, HDAC1, HOXD13, IFT81, IP6K1, LMX1A, MAPK14, MIOS, NR3C1, OTUD3, PCDHA10, PDCD10, PDE6G, PRKN, PTPN11, PYHIN1, RC3H1, RND3, SERPINA12, SLC5A8, TCF15, TLR1, TNS3, UBE2B, WRN, ZFP91

Column: NIHMS1554664-supplement-Sup_DataSet_5.xlsx-GO_ADHD-Unnamed_103
Caption: top of the list by performing an incremental enrichment analysis (Methods, see Supplementary Data 4–**5**)  Supplementary Data 5 Gene ontologies of brain disorder risk genes based on cMAGMA
Genes (39): ADRB2, APP, ATP6V0C, BAG2, CDKN1A, CLTC, CLU, DEAF1, DOCK10, EAF2, GRK1, ID3, LAMB2, MDFI, METTL3, MYOD1, NCLN, NEK6, NHLRC1, NKX2-8, NSMF, NYAP1, OTUD7A, PCDHA12, PEX13, PRKAR2A, RAP1A, RPS13, SENP2, SIX1, SMC4, TENM2, TH, TLR6, TOP2A, TRIM28, TTC21B, TUBA4A, WRN

Column: NIHMS1554664-supplement-Sup_DataSet_5.xlsx-GO_ADHD-Unnamed_104
Caption: top of the list by performing an incremental enrichment analysis (Methods, see Supplementary Data 4–**5**)  Supplementary Data 5 Gene ontologies of brain disorder risk genes based on cMAGMA
Genes (38): ACTR8, CAPRIN2, CDC42EP5, CHRNA10, DNAH8, E2F7, EFEMP2, FBXO22, FOXJ1, FOXO3, FZD4, GABRR1, GNAT1, GNG11, ID1, IREB2, KBTBD12, LAMTOR4, NAA50, NEUROD1, NFIB, NKX2-1, NKX3-1, P2RY1, PCDHGA12, PDZD7, PENK, PERP, PTK7, RARA, RHOU, SOX4, SYPL2, SYT2, TCP1, TRIM21, UBE2N, USP38

Column: NIHMS1554664-supplement-Sup_DataSet_5.xlsx-GO_ADHD-Unnamed_105
Caption: top of the list by performing an incremental enrichment analysis (Methods, see Supplementary Data 4–**5**)  Supplementary Data 5 Gene ontologies of brain disorder risk genes based on cMAGMA
Genes (39): ATP1B1, BBS2, CASQ2, CAV3, CD163, CHRNB3, CLU, CNOT1, COL6A5, DAP, ECT2, EYS, GNGT1, GPR37L1, GTF2H3, HS6ST1, KIF3A, KLF16, LIAS, LRRK2, MALL, MAPKAPK3, NR6A1, PCDHGB6, PIN1, PPM1D, PTK2, RRAGC, RRS1, RYK, SKIL, SPRED1, SRF, SYNPO2L, TRIM5, ULK4, USP50, WDSUB1, ZNF304

Column: NIHMS1554664-supplement-Sup_DataSet_5.xlsx-GO_ADHD-Unnamed_106
Caption: top of the list by performing an incremental enrichment analysis (Methods, see Supplementary Data 4–**5**)  Supplementary Data 5 Gene ontologies of brain disorder risk genes based on cMAGMA
Genes (39): ATP8A2, BCL2, CALR, CAMK2G, CASP3, CCDC137, CCDC88A, CCN3, CLIC5, CSNK1A1, EIF2B1, ESRRB, FAAP24, GBP3, GNAI1, GNAI2, GPR37, HIP1, HMGA2, KIF25, LHFPL5, MCM8, NAA60, PCDHGA5, PELI1, PLK1, PODN, PTAFR, PTK2B, RAB5A, RAN, RNF169, SHOX2, SLC8A1, SSBP4, STRA6, SUPT5H, USP47, XCL1

Column: NIHMS1554664-supplement-Sup_DataSet_5.xlsx-GO_ADHD-Unnamed_107
Caption: top of the list by performing an incremental enrichment analysis (Methods, see Supplementary Data 4–**5**)  Supplementary Data 5 Gene ontologies of brain disorder risk genes based on cMAGMA
Genes (39): AMBN, CEP120, CLVS2, CNGA1, CNOT2, CRADD, DHX30, EPHB2, FAM162A, FSHR, GBP1, GNAZ, HTT, INPP5K, KLHL27, LIN7C, MAX, MSGN1, MSX2, NHEJ1, NPHP3, PATL1, PCDHGA7, PLAU, PRKAG3, RAB39A, RARA, RBP4, RNF152, ROPN1B, S100A8, S1PR1, SLC37A4, SMO, SOCS3, SPOP, TEKT3, TENT2, USP32

Column: NIHMS1554664-supplement-Sup_DataSet_5.xlsx-GO_ADHD-Unnamed_108
Caption: top of the list by performing an incremental enrichment analysis (Methods, see Supplementary Data 4–**5**)  Supplementary Data 5 Gene ontologies of brain disorder risk genes based on cMAGMA
Genes (39): ATF2, ATP1B2, ATP6V0C, CALM1, CDK1, CDK12, COL18A1, CXCR4, EGFR, EGR1, FBLL1, FZD2, GAPDH, GPR17, GSC, IFT57, LRRC4C, MAP2K1, MYH2, PCDHGA6, PDGFD, POU4F2, PRKAA1, PRMT1, RAB29, RAC2, RPS24, RXFP1, SEC24B, SPTBN1, SRGN, THAP1, TOPORS, ULK1, UQCRQ, USP19, UVRAG, VPS4A, WNT5A

Column: NIHMS1554664-supplement-Sup_DataSet_5.xlsx-GO_ADHD-Unnamed_109
Caption: top of the list by performing an incremental enrichment analysis (Methods, see Supplementary Data 4–**5**)  Supplementary Data 5 Gene ontologies of brain disorder risk genes based on cMAGMA
Genes (39): ABCA4, AP2A2, APCS, ASTN2, C4BPA, CLU, COL7A1, DPF2, EMILIN3, EPHA4, FHIT, GATAD2A, HTR3B, JUN, KDM6B, LPAR3, MALT1, MAPK8IP3, MARCHF5, MKKS, MYCN, NEUROD6, PARD3B, PCDHGA8, PIK3CD, PPAT, PSMD14, PTPN1, PTPN9, QRSL1, RAB32, RNF112, RPL5, RWDD1, SLC40A1, SMURF1, TRIAP1, TRPM8, VENTX

Column: NIHMS1554664-supplement-Sup_DataSet_5.xlsx-GO_ADHD-Unnamed_110
Caption: top of the list by performing an incremental enrichment analysis (Methods, see Supplementary Data 4–**5**)  Supplementary Data 5 Gene ontologies of brain disorder risk genes based on cMAGMA
Genes (39): AGTR1, AHI1, ASCL1, ASIC3, ATOH8, ATP6V0A2, BLM, C4BPB, CDC20, CTSW, DYNLRB1, FOXO3, GAP43, GBA1, GPR107, HES1, HIP1R, HTRA2, INO80, ITGB1, KAT5, KIF18A, LAMTOR5, MBD2, MEN1, MTOR, MTRF1L, MUC6, PCDHGA10, PTEN, PTGER4, RAB14, RAB2B, SHH, SMURF1, TMOD3, TOP1, TUBA1B, ZIC1

Column: NIHMS1554664-supplement-Sup_DataSet_5.xlsx-GO_ADHD-Unnamed_111
Caption: top of the list by performing an incremental enrichment analysis (Methods, see Supplementary Data 4–**5**)  Supplementary Data 5 Gene ontologies of brain disorder risk genes based on cMAGMA
Genes (39): ADCY5, ATP6V0C, COL4A1, COL5A2, DCLRE1A, E2F8, EIF2B2, FEZF2, FGF7, FN1, GAS6, GPM6A, GTPBP3, HEY2, HYAL1, KBTBD4, KLC1, MBD2, MEIS2, MRPL18, MYOG, NDNF, NEK6, PCDHGA11, PLK3, PLRG1, RASGRP1, RB1, ROCK2, SOX4, STMN1, STRC, TADA2B, TRIM13, TRIM21, TRPC1, UBE2J1, UNCX, VTI1A
